Paper: PMC3273959
Source: Rummagene, which extracts columns of genes from supplementary tables. Genes are given as human symbols even where the study used another organism, and not in the table's order.

Column: nihms96471.nxml--Gene_Symbol
Caption: **Table 4**  Transcripts encoding selected IFNs and IFN pathway regulatorsFold ChangeIFNAR1IFNAR2IFNGR1IFNGR2IRF1IRF2IRF2BP1IRF3IRF4IRF5IRF6IRF7IRF8IFNA1IFNA14IFNA17IFNA2IFNA21IFNA4IFNA5IFNA6IFNA8IFNB1IFNGIFNW1IL6IFRD2IFNA16
Genes (28): IFNA1, IFNA14, IFNA16, IFNA17, IFNA2, IFNA21, IFNA4, IFNA5, IFNA6, IFNA8, IFNAR1, IFNAR2, IFNB1, IFNG, IFNGR1, IFNGR2, IFNW1, IFRD2, IL6, IRF1, IRF2, IRF2BP1, IRF3, IRF4, IRF5, IRF6, IRF7, IRF8

Column: NIHMS96471-supplement-1.xls-Supplementary_Table_1_Cohort_1-Gene_Symbol
Caption: representing 382 unique genes were identified as differentially expressed in SS cases (Figure 1A, **Supplementary Table 1**)
Genes (329): ABLIM1, ACSM3, ADD3, AGGF1, AIF1, ALDH6A1, ANKRD12, AP1S2, APBA2, APOL1, AQP8, ARAF, ARID1A, ATM, ATN1, ATP1B1, ATP2B1, ATXN2, ATXN7, BACH1, BBX, BCL3, BLOC1S1, BLVRA, BPTF, BRD2, BRD3, BRD8, BST2, C3AR1, CALM3, CAPG, CASP1, CBLB, CCDC9, CCNF, CCNI, CCNT1, CCR7, CD3E, CD7, CD79B, CD86, CDC14B, CDK6, CDKN1B, CEACAM1, CELF1, CEP350, CEP68, CFP, CLASP1, CLOCK, CNR2, CRCP, CREB1, CSNK2A1, CTSL, CUL1, CUL5, CYP11A1, DAB2, DDB2, DICER1, DIP2C, DMTN, DNASE2, DOC2B, DSC1, DUSP1, DUSP8, DYNC1LI2, DYRK2, DYRK4, EFNB1, EIF1AX, EIF4A1, EIF5B, ENTREP1, EPHA4, ERC1, ETFB, FADS1, FAS, FCGR1A, FCGR2A, FCGR2B, FCGR3A, FCN1, FGL2, FOS, FOSL2, FOXN3, FPR2, FZR1, GAPDH, GATAD1, GBP1, GBP2, GFPT2, GNB5, GOSR1, GPRASP1, GRN, H4C3, HCK, HDGF, HERC3, HHLA1, HK3, HLA-G, HSF2, HSP90AB1, HSPH1, HTRA1, ID3, IDS, IFI16, IFI27, IFI30, IFI35, IFI44, IFI44L, IFIT1, IFIT2, IFIT3, IFITM1, IFITM2, IFITM3, IGF1R, IGF2, IKBKG, IL12RB1, IL15, IL15RA, IL7R, IRF7, ISG15, ISG20, ITGB3, ITPK1, JUNB, KAT6A, KDM5C, KLHL20, KPNA3, KRT5, LAMP3, LEMD2, LEPR, LGALS3BP, LILRA2, LILRA4, LILRB5, LIMS1, LOX, LY6E, LY96, LYN, MAG, MAP3K7, MARCKS, MARCO, MAU2, MAZ, MED1, MED13, MEF2C, MPHOSPH9, MT1A, MTF2, MTMR2, MUC3B, MX1, MX2, MXD4, MXI1, MYCL, MYLK, NCF4, NCK2, NCOA3, NELFA, NEMF, NKTR, NR1D2, NRDC, OAS1, OAS2, OASL, OSBPL8, OSTF1, PA2G4, PAX5, PBX1, PCDH9, PCK2, PCYT1B, PER1, PEX5, PIAS2, PIK3CA, PIK3CG, PIK3R1, PKM, PKN2, PLAAT4, PLSCR1, PPARA, PPP2R5E, PPP6R2, PRB4, PRKACA, PRKAR1B, PRKCI, PRMT2, PROC, PRPF40A, PSMB8, PSMB9, PTCRA, PTGDS, PTMS, PTPRC, PURA, RAB29, RAB31, RAB3GAP1, RACK1, RAD51D, RAD54L2, RAP2A, RAPGEF2, RB1, RBBP6, RBM6, REL, RGP1, RIMS2, RNASE2, RNF115, RNF216, RO60, RPRD2, RPS6KA3, RRAS, RRBP1, RSAD2, RSU1, RTN4, S100A11, S100A9, SASH1, SAT1, SATB1, SCAMP5, SCO2, SECTM1, SERPINA1, SERPINE2, SERPING1, SF1, SF3A2, SHBG, SLC16A6, SLC16A7, SLC25A16, SLC26A2, SLC35A3, SLC4A1, SLC4A7, SLC6A2, SLC6A4, SMARCC2, SMARCD1, SMN1, SNTB2, SP110, SPOP, SRP68, SRPK2, SRRM2, SSH1, ST7, STAT1, SULT1A1, TBL1X, TDRD7, TGFB1, TGOLN2, THRA, TMEM63A, TMX4, TNFRSF6B, TNFSF10, TNPO1, TRA2A, TRIM66, TRIO, TSPOAP1, TULP3, UBE2L6, UGCG, USP13, USP14, USP5, VAMP5, VAT1, VEZF1, VRK2, WARS1, WASHC4, WDR45, WNK1, WWP1, XAF1, XDH, YTHDC1, YWHAE, YY1, ZBTB43, ZBTB7A, ZMYND8, ZNF134, ZNF148, ZNF157, ZNF264, ZNF609, ZNF91

Column: NIHMS96471-supplement-1.xls-Supplementary_Table_3_Cohort_2-Gene_Symbol
Caption: representing 382 unique genes were identified as differentially expressed in SS cases (Figure 1A, **Supplementary Table 1**)
Genes (91): ABCA1, ACKR5, ADAR, ARHGAP26, BST2, CEACAM1, CKAP5, DRAP1, FCER1G, FCGR1A, FFAR2, FLOT1, GATA3, GBP1, GPR107, GSPT1, HDAC2, HERC5, HK3, HLA-F, HUS1, IFI16, IFI27, IFI30, IFI35, IFI44, IFI44L, IFI6, IFIH1, IFIT1, IFIT2, IFIT3, IFIT5, IFITM1, IFITM3, IL1RN, IRF7, IRF9, ISG15, ISG20, KCNJ15, KLF6, LRRN3, MAFB, MT1A, MT1E, MT1H, MT1X, MT2A, MX1, MX2, MYOM1, NFKBIA, NMT2, OAS1, OAS3, OASL, PARP12, PLEK, PLSCR1, PML, PRKCA, PSMB9, PYCARD, RIGI, RNF24, RORA, RSAD2, S100A11, SAT1, SCO2, SECTM1, SERPINA1, SERPINB1, SERPING1, SIM2, SP100, SP110, STAT1, TAP1, TMEM205, TNFAIP6, TNFSF10, TREX1, TRIM22, UBASH3A, UBE2L6, WARS1, ZBP1, ZCCHC2, ZNF91

Column: NIHMS96471-supplement-1.xls-Supplementary_Table_4_Cohort_3-Gene_Symbol
Caption: representing 382 unique genes were identified as differentially expressed in SS cases (Figure 1A, **Supplementary Table 1**)
Genes (167): ABCA1, ABCB1, ACKR5, ADAR, AGRN, ALDOB, ANTXR1, APOL2, ARHGEF28, ARL4D, ATP6AP2, BLZF1, BST2, C3AR1, CACNA2D2, CASP1, CDC27, CDKN1A, CEACAM1, CFH, CHMP5, CKAP5, CNOT2, COL4A1, CREBZF, CST5, CST8, CT55, DDR1, DHX9, DRAP1, DUOX1, DYRK2, EIF1AX, ERCC1, EXOSC5, FCER1G, FCGR1A, FFAR2, GATA3, GBP1, GDF2, GH2, GOLGA2, GP2, GPR107, GSPT1, GULP1, HDLBP, HERC5, HERC6, HK3, HLA-G, HUS1, IFI16, IFI27, IFI30, IFI35, IFI44, IFI44L, IFI6, IFIH1, IFIT1, IFIT2, IFIT3, IFIT5, IFITM1, IFITM3, IGF1, IGF2BP2, IL1RN, IRF7, IRF9, ISG15, ISG20, JUP, KCNJ15, KLF6, LAMP3, LAP3, LRRN3, LSR, LY6E, MAFB, MAP2, MCF2L, MECOM, MED31, MEOX1, MPHOSPH10, MS4A4A, MSRB2, MT1A, MT1E, MT1G, MT1H, MT1X, MT2A, MX1, MX2, MYOM1, NAGK, NECTIN1, NMI, NUP54, OAS1, OAS2, OAS3, OASL, PARP12, PHF11, PLSCR1, PLVAP, PML, PSMB9, PYCARD, RAB40B, RAD52, RGS7, RIGI, RORA, RPL37A, RSAD2, RTP4, RUNX1, S100A6, SAT1, SCO2, SERPINB1, SERPING1, SH3BP1, SIM2, SLCO2B1, SP100, SP110, SPATS2L, STAT1, TAP1, TBL1X, TIMM10, TLR2, TMEM205, TNFAIP6, TNFSF10, TOR1B, TRAK2, TREML2, TREX1, TRIM22, TTC12, TTC3, TUB, UBASH3A, UBE2L6, USP18, UTY, VCX3B, VSIG4, WARS1, WDR62, WNK1, WNT7A, XAF1, ZBP1, ZCCHC2, ZNF195, ZNF395
